Paper: PMC4440485
Gene lists read by software from the paper's tables and supplementary files (Rummagene). Names were converted to human gene symbols, whatever the organism studied; row order is not kept.

Column: v1.xml-Table_I-Unnamed_0; v1.xml-Table_II-Unnamed_0
Genes (10): APC, BRCA1, CDH1, CDKN2A, DAPK1, ESR1, GSTP1, RARB, RASSF1, TWIST1

Column: v1.xml-TABLE_III-Unnamed_0; v1.xml-TABLE_IV-Unnamed_0
Genes (9): APC, BRCA1, CDH1, DAPK1, ESR1, GSTP1, RARB, RASSF1, TWIST1
